Gene lists read by software from the paper's tables and supplementary files (Rummagene). Names were converted to human gene symbols, whatever the organism studied; row order is not kept.

Genes (17): ABCA1, ALDH1A1, APOD, BTD, C4A, CST1, GSTP1, HP, HSPB1, LACRT, PRDX1, PRR27, PRR4, PRSS8, S100A4, S100A8, S100A9
Column: iovs-65-13-29.nxml-Table_2-Abbreviation

Paper: PMC11572757
